Paper: PMC13713040
Gene lists read by software from the paper's tables and supplementary files (Rummagene). Names were converted to human gene symbols, whatever the organism studied; row order is not kept.

Column: v1.xml-Tabla_4-Gen
Genes (9): MYBPC3 TPM1 TNNI3 MYL3 ACTC1 MYL2 TNNT2 TNNC1 MYH7
